Paper: PMC5840407
Source: Rummagene, which extracts columns of genes from supplementary tables. Genes are given as human symbols even where the study used another organism, and not in the table's order.

Column: 41467_2018_3260_MOESM4_ESM.xlsx-Feuil1-Gene
Caption: in 233 patients that passed QC for genotyping and gene expression. A total of **1**  Supplementary Data 1
Genes (1889): A4GALT AADAC AADAT AAGAB AAMDC AASDH ABCB4 ABCC4 ABCC8 ABCF1 ABCF2 ABHD10 ABHD11 ABHD12 ABHD6 ACADM ACADVL ACCS ACOT1 ACOT11 ACOT4 ACP6 ACSM5 ACTR3B ACVRL1 ADA2 ADAM11 ADAM15 ADAM17 ADAMDEC1 ADAT1 ADCK2 ADH1C ADHFE1 ADISSP ADO ADPRM ADSS1 ADSS2 AFAP1L2 AFG2B AGA AGPAT2 AGTRAP AHNAK AHNAK2 AIF1L AK4 AK9 AKAP10 AKAP13 AKIP1 AKIRIN1 AKR1C2 ALDH3A2 ALDH3B1 ALDH6A1 ALDH9A1 ALG1 ALG11 ALOX5AP ALS2 AMACR AMDHD1 AMFR AMT ANAPC13 ANAPC4 ANGEL1 ANKDD1A ANKLE1 ANKMY1 ANKRD16 ANKRD36B ANKRD42 ANXA11 ANXA5 ANXA6 AOC1 AP3B2 AP3S2 APH1B APIP APOA1 APOBEC3C APOBEC3F APOBEC3G APOD APOL2 APOL4 ARFIP1 ARHGAP22 ARHGAP45 ARHGDIG ARHGEF19 ARHGEF35 ARID1A ARL14EP ARL16 ARL17A ARL17B ARL4A ARMH4 ARNT ARPC4-TTLL3 ARPIN ARPIN-AP3S2 ARRDC4 ARSA ARSB ARSG ART5 ARVCF AS3MT ASB6 ASL ASNSD1 ATG10 ATP13A1 ATP23 ATP2B4 ATP5IF1 ATP5MC1 ATP5MC2 ATP5MF-PTCD1 ATP5MK ATP6V0E2 ATP6V1D ATP6V1E2 ATP6V1G2 ATP7B ATRAID AURKC AXIN1 AZIN1 B3GALT4 B3GALT6 B3GAT2 B3GLCT B4GALT5 BACE2 BAG4 BAG5 BAIAP2L2 BANF1 BANP BARD1 BBIP1 BBS12 BBS2 BCKDHB BCR BEAN1 BEND6 BHLHE41 BHMT2 BIN1 BIRC5 BKGD BLK BLTP3A BLVRB BMP8A BNIP3 BNIPL BORCS7 BPHL BPI BPIFB4 BRCA1 BRWD1 BSG BST1 BTBD16 BTN2A2 BTN3A1 BTN3A2 BTN3A3 C11orf24 C12orf43 C12orf60 C15orf61 C17orf75 C19orf12 C19orf25 C19orf53 C1QTNF3 C1QTNF9B C1orf53 C2CD5 C2orf92 C4A C4orf33 C8orf33 CABCOCO1 CABLES2 CACNA2D4 CADM1 CALCRL CALHM6 CAMK1D CAMKK2 CAMLG CAMSAP1 CAPN9 CAPRIN2 CARD8 CARMIL1 CASP7 CASP9 CAST CAT CATSPERB CAV1 CAVIN3 CBLB CBLN3 CBS CBY1 CC2D1B CCDC110 CCDC163 CCDC170 CCDC32 CCDC77 CCT5 CCT8 CCZ1 CCZ1B CD151 CD200 CD300C CD320 CD34 CD36 CD40 CD47 CD59 CDA CDC16 CDC23 CDC25B CDC34 CDC42 CDC50B CDC7 CDH15 CDHR3 CDK10 CDK2AP1 CDK5RAP2 CDK8 CDKAL1 CDRT4 CDS2 CELSR2 CENATAC CENPN CENPP CENPS CENPS-CORT CENPV CENPX CEP104 CEP192 CEP41 CEP63 CEP68 CEP70 CEP83 CEP89 CERS4 CERS5 CES1 CFAP119 CFAP161 CFAP410 CFAP97 CFLAR CGGBP1 CHCHD2 CHDH CHI3L1 CHKB CHL1 CHN2 CHODL CHPT1 CHRAC1 CHRFAM7A CHRNA5 CHST13 CHST3 CHURC1 CIAO3 CIB1 CISD3 CKAP2 CKS2 CLBA1 CLCA2 CLCNKA CLDN10 CLDN15 CLDN23 CLEC11A CLEC12A CLEC18A CLEC18C CLEC2B CLHC1 CLIC3 CLN8 CLXN CNGA1 CNIH1 CNN2 CNOT1 CNPY3-GNMT CNRIP1 CNTNAP2 COA1 COA6 COA7 COCH COG1 COG6 COL15A1 COL4A4 COMMD2 COMMD4 COMMD5 COPG2 COQ5 COX11 COX17 COX20 COX7A2L CPEB4 CPED1 CPLX1 CPNE1 CPSF1 CPT1A CPT1B CPXM2 CREB1 CREBRF CRELD1 CRIPT CRISPLD1 CRLS1 CRMP1 CRNKL1 CRTAC1 CRYBB2 CRYZ CSDC2 CSGALNACT2 CST1 CTBS CTNNB1 CTSA CTSC CTSH CTSS CTSW CTU2 CUL3 CUL5 CWF19L1 CWF19L2 CYB5D2 CYB5R2 CYP4V2 CYP4X1 CYTL1 CZIB D2HGDH DAAM1 DAB2 DACT1 DBNDD1 DBNL DCAF4 DCLRE1B DCP2 DCTN5 DCXR DDA1 DDAH2 DDT DDTL DDX1 DDX11 DDX18 DDX55 DDX59 DECR2 DEF8 DEFB1 DEGS1 DEMA1 DENND5B DEPTOR DET1 DFFA DFFB DGCR8 DGKQ DHFR DHRS1 DHRS11 DHRS12 DHRS4 DHRS4L2 DHX32 DHX34 DHX36 DHX38 DIP2A DKK3 DMAC2L DNAAF10 DNAAF19 DNAAF3 DNAJC15 DNASE2B DNLZ DNPH1 DNTTIP1 DOCK7 DOP1A DPH3 DPY19L2 DPYSL4 DRAM2 DSCC1 DSTN DSTYK DTNA DTX3L DUOX1 DUS3L DUSP14 DXO DYNC2I1 DYNLT2B DYNLT5 DYRK4 EAPP EBPL ECHDC3 ECPAS EEF1A1 EEF1AKMT3 EEF1G EEF2KMT EFHB EID1 EID3 EIF2AK1 EIF2B2 EIF4E EIF5 EIF5A EIF6 ELOB ELOVL4 ELP2 ELP5 EMC1 EMC8 EMC9 EML3 ENAH ENDOG ENDOV ENO3 ENOSF1 ENPP1 ENTPD4 EPCAM EPDR1 EPHA3 EPHX2 EPS8L1 ERAP1 ERAP2 ERCC1 ERCC6L2 ERGIC1 ERICH1 ERMAP ERO1B ERP27 ERV3-1 ERVK3-1 ESPNL ETFDH EVI2A EXOC2 EXOSC6 EXOSC7 EXT2 EYA2 F2RL1 F2RL2 FAAP20 FAHD1 FAIM FAM107B FAM117B FAM120B FAM149A FAM174A FAM174C FAM181B FAM184B FAM221A FAM228A FAM229B FAM241A FAM3B FAM47E FAM76B FANCG FARP1 FAS FASTKD1 FASTKD4 FBLIM1 FBLN1 FBLN2 FBLN7 FBN2 FBXL17 FBXL5 FBXL7 FBXO22 FBXO28 FBXW8 FCER1A FDFT1 FDX1 FECH FEZ2 FGD2 FGFBP2 FHIP1B FIGNL1 FIS1 FKBP1A FKRP FLCN FMO2 FMO3 FMO5 FN3KRP FNBP1 FOLR3 FOXK2 FOXRED1 FOXRED2 FPGT-TNNI3K FRMD3 FRRS1L FRZB FSIP2 FTSJ3 FXYD1 FXYD5 G2E3 G3BP2 G6PC3 GAA GAK GALNS GALNT10 GALNT13 GALNT16 GALNT4 GALT GASK1B GATA6 GATB GATC GBP1 GBP3 GCN1 GDE1 GFPT1 GGACT GGCT GGPS1 GGT7 GIMAP1-GIMAP5 GIMAP5 GIN1 GJA5 GJA9 GJD3 GK5 GLB1L GLB1L2 GM2A GNA12 GNAI3 GNAL GNAO1 GNB1L GNB3 GNB5 GNL3 GNMT GOLGA4 GOLGA5 GOLGA8N GOLGA8O GOLGB1 GOLIM4 GOSR2 GPATCH4 GPC6 GPER1 GPHA2 GPR108 GPR180 GPX4 GPX7 GPX8 GRHPR GRINA GRK4 GSDMA GSDME GSKIP GSTM1 GSTM2 GSTM3 GSTM4 GSTM5 GSTO2 GSTP1 GSTT2 GSTT2B GTPBP4 GUCA1B GUF1 GXYLT2 H1-0 H3C6 H4C11 H4C12 H6PD HACD1 HADHA HAGH HAPSTR1 HAUS4 HAX1 HBZ HEATR3 HEMK2 HEXD HFE HLA-A HLA-C HLA-DOB HLA-DPB1 HLA-DQA1 HLA-DQA2 HLA-DQB1 HLA-DQB2 HLA-DRA HLA-DRB1 HLA-DRB5 HLA-E HLA-F HLA-G HMBOX1 HMBS HMGN1 HMGN2 HNMT HNRNPC HNRNPH1 HNRNPL HNRNPM HOPX HOXB2 HOXB5 HP HPGD HPR HPS1 HRCT1 HS3ST3A1 HSD17B12 HSD17B14 HSP90AA1 HSPA4 HSPA6 HSPB3 HSPBAP1 HTATIP2 HTR2B HTR4 HYAL3 IAH1 ICE2 IDUA IER3 IFI27L1 IFIT5 IFNAR2 IFNGR2 IFNLR1 IFRD1 IFT38 IFT46 IGFBP1 IGFLR1 IKZF1 IL16 IL1RAP IL32 IMPA1 INCENP ING5 INKA2 INO80 INPP5B INPP5E INSYN1 INTS1 INTS14 INTS6 INVS IP6K2 IPO7 IPO8 IQCB1 IQCN IQSEC3 IRAG1 IRAK3 IREB2 IRF2BPL IRF5 IRF6 IRF7 IRX5 ITGA2 ITGB3BP ITIH4 ITPA IVD JAML JKAMP JMJD4 JMJD7-PLA2G4B JRK KANK2 KCNK1 KCNMB3 KCTD1 KCTD10 KCTD12 KCTD9 KDELR2 KDELR3 KDSR KIAA0040 KIAA0930 KIAA1328 KIAA1549L KIAA1671 KIAA1755 KIF16B KLHDC10 KLHDC4 KLHL27 KLHL36 KLHL8 KLHL9 KLKB1 KLRC3 KNOP1 KNSTRN KRI1 KRIT1 KRT1 KRT80 KTN1 KYAT3 L3HYPDH LACTB LACTB2 LAIR2 LARP1B LARS2 LDAF1 LDAH LDHC LEMD3 LEPROT LEPROTL1 LGALS2 LHX2 LIAS LIAT1 LIG3 LILRA2 LILRA6 LIN52 LINS1 LIPC LIPT1 LMBR1L LMCD1 LONP1 LPCAT2 LRMDA LRP11 LRRC23 LRRC25 LRRC37A LRRC37A2 LRRC56 LRRC58 LRRC8C LRRCC1 LRRFIP2 LSG1 LSM8 LST1 LTBR LTN1 LURAP1L LYNX1 LYPD2 LYPLAL1 LYRM4 LYRM9 LYSMD4 LYZ MAD2L1BP MAEA MAF MAG MAJIN MAK MALRD1 MAN1B1 MAN2B2 MAN2C1 MANBA MAP2K3 MAP3K2 MAP7 MAPDA MAPK10 MAPK9 MARCHF1 MARCHF2 MARCHF5 MARCHF6 MARCO MASP1 MAST4 MASTL MATN3 MATN4 MAU2 MBNL1 MBP MC1R MCC MCFD2 MCM6 MCMBP MCOLN2 MCTP1 MDGA1 MDH2 MDM4 MEAF6 MEAK7 MECR MED16 MED31 MED4 MED8 MEF2C MEGF9 MERTK METTL13 METTL18 METTL21A METTL22 METTL26 METTL27 MFF MGAT5 MGME1 MGMT MIA MIB1 MICA MICB MIER2 MIF MINDY4 MIX23 MKNK2 MKRN2 MLF2 MLH3 MLKL MLST8 MMAB MOCOS MON1A MON1B MORC2 MORN4 MOXD1 MPPE1 MPRIP MPZL1 MR1 MRC1 MRE11 MRI1 MRNIP MRPL20 MRPL21 MRPL32 MRPL34 MRPL35 MRPL43 MRPL45 MRPL52 MRPL54 MRPS10 MRPS21 MRPS9 MRS2 MS4A14 MS4A7 MSH3 MSR1 MT1X MTAP MTARC2 MTERF4 MTG1 MTHFR MTHFS MTLN MTMR10 MTMR3 MTRF1L MTRR MUC20 MUL1 MUTYH MYH7 MYL12A MYL4 MYLK4 MYO19 MYO7A MYOF MYOM2 N4BP1 N4BP2 N4BP2L2 NAAA NABP1 NAE1 NAGK NANP NAPB NAPRT NARF NARS2 NAV1 NBPF1 NBPF3 NCAM2 NCKIPSD NCR3LG1 NDRG3 NDUFA10 NDUFA3 NDUFA6 NDUFAF1 NDUFB1 NDUFS4 NDUFS5 NDUFV3 NEK3 NELFCD NELFE NET1 NEURL2 NFE2L3 NFKBIE NGEF NHERF2 NICN1 NIPSNAP1 NIPSNAP3A NIT2 NKTR NLRP2 NMB NME1 NME1-NME2 NME2 NME4 NME5 NME7 NMRAL1 NMRK1 NOL12 NOM1 NOP10 NOPCHAP1 NOSIP NOSTRIN NPEPL1 NPHP3 NPIPA1 NPIPA2 NPIPA3 NPIPA5 NPM1 NPRL3 NQO2 NR1D2 NRBF2 NSA2 NSFL1C NSL1 NSUN2 NT5C3A NT5C3B NTAQ1 NTNG1 NTPCR NUAK1 NUCKS1 NUCLEOLIN NUDT14 NUDT2 NUP107 NUP42 NUP43 NUP88 OAS1 OAS2 OCIAD2 ODF2L OGFOD3 OGN OMA1 OPA1 OPA3 OPTN OR2A1 OR2A14 OR2A42 ORMDL1 OSBPL1A OSBPL2 OSCP1 OSGEP OSTM1 OVGP1 OXCT2 P2RY12 P4HA2 PAAF1 PACRG PALMD PAPSS1 PARP10 PAX8 PCBP2 PCBP3 PCCB PCDHA9 PCDHB12 PCDHB16 PCDHB2 PCDHB8 PCGF2 PCM1 PCMTD2 PCYOX1 PDCD1LG2 PDCD2 PDCD4 PDE1A PDE1B PDE7B PDGFD PDIA2 PDLIM2 PDLIM3 PDSS2 PELO PEX11G PEX5 PEX6 PEX7 PFN2 PFN4 PGA3 PGA4 PGA5 PGAP3 PGAP6 PGGHG PGM2 PGM2L1 PGM3 PGP PHACTR4 PHC2 PHF11 PHKG2 PHLDB3 PHOSPHO2 PHTF2 PIAS2 PIBF1 PIERCE1 PIEZO1 PIGB PIGF PIGN PIGP PIGZ PIK3C2A PIK3CG PILRB PINLYP PIP4K2A PIRT PITRM1 PIWIL2 PJA2 PKD2L1 PKDCC PLA2G15 PLA2G4B PLA2G4C PLA2G5 PLAAT3 PLD1 PLEKHB2 PLEKHG1 PLEKHH1 PLGLB1 PLGRKT PLOD2 PLTP PLXDC1 PLXNA2 PLXNA4 PM20D1 PMS2 PNMA8A PNO1 POC1B-GALNT4 POGK POGLUT1 POLD2 POLDIP2 POLK POLR1C POLR1D POLR1H POLR2C POLR2E POLR2I POLR2J POLR2J2 POLR2J3 POLR2L POLR3E POMC POMZP3 POSTN POU2F1 POU4F1 PPDPF PPHLN1 PPIC PPIE PPIL3 PPM1L PPP1CB PPP1R14B PPP3R1 PPP6R2 PRDX1 PRIM1 PRKAR1A PRMT2 PROCR PRODH PRORP PRPF31 PRPH PRPH2 PRPSAP2 PRR13 PRR4 PRSS53 PRUNE2 PSMB9 PSMD1 PSMG1 PTCD1 PTER PTGDR PTGDS PTGR1 PTGR3 PTP4A1 PTPA PTPN12 PTPN22 PTRH1 PXDNL PYGB PYGL PYROXD1 PYROXD2 QRSL1 QSOX1 QTGAL RAB11FIP2 RAB14 RAB24 RAB27A RAB29 RAB36 RAB38 RAB3C RAB3IP RABEP1 RABGEF1 RABGGTA RAD21 RAD23B RAD51C RAD9A RADIL RAET1G RAP1A RAP1GDS1 RARRES2 RASD1 RASEF RBCK1 RBFOX2 RBM14 RBM23 RBM39 RBM6 RBMS1 RBMS2 RBMXL1 RBP1 RCC1L RCCD1 RCHY1 RCN1 RCVRN RDH13 RDH5 REEP3 REG1B RELN RER1 RESF1 RETSAT RFC4 RFWD3 RFX2 RFX8 RGMB RGPD1 RGS11 RHBDD2 RIGI RIOK3 RMDN1 RMI2 RNASEL RNF138 RNF14 RNF150 RNF166 RNF167 RNF181 RNF213 RNF215 RNF217 RNF8 RNLS RNPEP ROBO3 RORA RPA1 RPA2 RPAP1 RPF2 RPH3AL RPL10A RPL12 RPL13 RPL13A RPL14 RPL17 RPL22L1 RPL28 RPL36AL RPL37A RPL7L1 RPL8 RPL9 RPP38 RPRD2 RPS15A RPS18 RPS2 RPS21 RPS23 RPS26 RPS6KA2 RPS6KB2 RPS9 RPUSD4 RRAGD RRM1 RRM2B RRP15 RRP7A RSPH3 RSRC1 RSU1 RTL10 RUFY3 RUNX2 RYBP S100A13 S100A3 SAAL1 SAMM50 SAP25 SARS2 SAYSD1 SBSPON SCAND1 SCAPER SCARA3 SCLT1 SCMH1 SCO1 SDCBP SDCBP2 SDHAF4 SDR39U1 SEC13 SEC14L4 SELENOT SELENOW SEMA4G SENP2 SERAC1 SERF1A SERF1B SERPINA5 SERPINB9 SESN3 SETD4 SETD6 SETD9 SETDB2-PHF11 SF1 SF3A1 SF3A3 SFRP4 SFTPD SFXN4 SGCA SGTB SH3BP1 SHE SHMT1 SHPK SIGIRR SIGLEC12 SIGLEC14 SIGLEC16 SIGLEC7 SIL1 SIRAL2 SKIC2 SKP1 SLC10A7 SLC22A15 SLC22A16 SLC23A3 SLC25A12 SLC25A15 SLC25A16 SLC25A26 SLC25A27 SLC25A34 SLC25A37 SLC27A1 SLC29A1 SLC2A5 SLC2A8 SLC35B4 SLC35D4 SLC35F2 SLC35F5 SLC36A1 SLC38A1 SLC38A10 SLC39A8 SLC40A1 SLC41A3 SLC44A3 SLC47A2 SLC66A2 SLC67A1 SLC6A1 SLC7A6 SLC7A9 SLC8A1 SLCO3A1 SLF1 SLFN5 SLU7 SMAD2 SMAD5 SMAP1 SMARCE1 SMC2 SMC6 SMG7 SMIM1 SMIM11 SMIM19 SMIM8 SMPDL3A SMUG1 SMYD4 SNAP29 SND1 SNRNP25 SNRNP27 SNRNP48 SNRPD2 SNU13 SNX11 SNX16 SNX19 SNX29 SNX7 SOAT1 SOCS5 SOD2 SORBS1 SORD SP140L SPAG8 SPARC SPART SPATA20 SPATA7 SPATC1L SPG21 SPG7 SPMIP8 SPOCK3 SPOUT1 SPRED2 SPRTN SPRYD4 SPSB2 SPTBN5 SPTLC1 SRA1 SRGAP1 SRGAP2 SRGAP3 SRP14 SRP54 SRPRB SRR SRSF10 SRSF6 SSC5D SSR1 SSU72 ST20-MTHFS ST7L STAM2 STAMBPL1 STAP1 STARD10 STAT6 STEAP2 STEAP3 STIMATE STK32C STOML1 STOX1 STRC STX19 STX2 STYXL1 SUCLA2 SUCLG2 SULT1C2 SULT2B1 SUMF1 SUN2 SUOX SUPT4H1 SURF1 SURF6 SUSD1 SUSD2 SV2B SVBP SYNE2 SYNM SYNPO2 SYS1 SYT1 SYTL2 SZRD1 TAF13 TAF1B TAF1C TAFA3 TAGLN TAMM41 TAP2 TAPBPL TARS3 TAS2R10 TAS2R5 TAX1BP3 TBC1D15 TBC1D16 TBC1D9B TBCD TC2N TCF21 TCFL5 TCP1 TCP11L1 TDRD6 TDRKH TECPR1 TECR TEFM TEKT3 TEN1 TES TFCP2 TFG TFPI TGFBRAP1 TGM2 THAP6 THEM4 THG1L THNSL2 THOC3 THOC5 THSD7B TIFA TIGD5 TIGD7 TIMM10 TIMM22 TIPRL TLCD3A TLCD5 TLE6 TLK1 TLNRD1 TM2D1 TM7SF3 TM9SF1 TMBIM1 TMBIM4 TMCC1 TMED6 TMEM107 TMEM116 TMEM128 TMEM132E TMEM144 TMEM163 TMEM176A TMEM176B TMEM209 TMEM220 TMEM230 TMEM255B TMEM259 TMEM50B TMEM60 TMEM63A TMEM71 TMEM79 TMEM80 TMEM86B TMEM9 TMEM91 TMEM97 TMIGD3 TMT1B TMTC4 TMX4 TNFRSF10A TNNI3K TNRC6A TOGARAM2 TOM1L2 TOMM5 TOMM7 TOP6BL TOR1A TOR1B TOX2 TOX4 TP53I13 TP53I3 TP53TG3 TP53TG3B TPBG TPCN2 TPD52L1 TPD52L2 TPGS2 TPP2 TPSAB1 TRA2A TRADD TRAK1 TRAP1 TRAPPC12 TRAPPC2B TRAPPC2L TRAPPC4 TRAPPC5 TRAPPC6B TRDMT1 TRIB3 TRIM29 TRIM4 TRIM45 TRIM5 TRIM6 TRIM63 TRIM65 TRIM66 TRIM69 TRIOBP TRIP10 TRIP11 TRIP4 TRMO TRMT10B TRMT61A TRMT61B TRPC4AP TRPT1 TSC2 TSEN34 TSHZ2 TSPAN10 TSPAN14 TSPO TSTD1 TTC12 TTC14 TTC19 TTC27 TTC32 TTC38 TTC5 TTF2 TTLL12 TTLL3 TUBB TUFM TUSC1 TVP23A TVP23B TVP23C-CDRT4 TWSG1 TYMP TYW1B TYW2 U2AF1L4 UBA52 UBA6 UBAP2L UBE2G2 UBE2L3 UBE2Z UBE3C UBR7 UCHL1 UCP2 UFSP1 UFSP2 UGDH UGGT2 UHMK1 ULK4 UNC45A UQCRH UROD UROS USF1 USP14 USP4 USP48 USP6 UVSSA VAMP1 VAMP4 VAPA VARS2 VASP VAV3 VCAM1 VCPKMT VEZT VHL VIT VKORC1L1 VN1R1 VNN1 VNN2 VPS13A VPS41 VPS8 VRK3 VXN WARS2 WASHC2C WASHC3 WDR11 WDR18 WDR20 WDR25 WDR31 WDR4 WDR41 WDR47 WDR48 WDR55 WDR6 WDR73 WDR91 WDR97 WDSUB1 WFDC3 WIPI2 WLS WRAP73 WWOX WWP2 XAB2 XAF1 XRCC1 XRN2 XRRA1 XYLT1 XYLT2 YBEY YEATS4 YWHAB ZBED11 ZBTB25 ZC2HC1A ZC3H3 ZCRB1 ZDHHC4 ZDHHC7 ZFAND2A ZFP14 ZFYVE19 ZHX2 ZKSCAN1 ZKSCAN7 ZMAT3 ZMIZ2 ZMYM5 ZMYND12 ZNF10 ZNF132 ZNF143 ZNF148 ZNF155 ZNF165 ZNF17 ZNF177 ZNF211 ZNF213 ZNF215 ZNF232 ZNF234 ZNF25 ZNF264 ZNF266 ZNF280D ZNF285 ZNF286A ZNF30 ZNF311 ZNF318 ZNF320 ZNF322 ZNF333 ZNF334 ZNF337 ZNF404 ZNF415 ZNF418 ZNF425 ZNF429 ZNF436 ZNF480 ZNF490 ZNF493 ZNF500 ZNF502 ZNF519 ZNF532 ZNF550 ZNF559 ZNF559-ZNF177 ZNF565 ZNF571 ZNF573 ZNF585A ZNF586 ZNF589 ZNF593 ZNF596 ZNF605 ZNF626 ZNF654 ZNF696 ZNF717 ZNF721 ZNF74 ZNF75A ZNF785 ZNF79 ZNF83 ZNF839 ZNF84 ZNF880 ZP3 ZRANB1 ZSCAN29 ZSWIM7 ZXDC
